Paper: PMC12540381
Gene lists read by software from the paper's tables and supplementary files (Rummagene). Names were converted to human gene symbols, whatever the organism studied; row order is not kept.

Column: fimmu-16-1682312.nxml-Table_5-Gene_symbol
Genes (9): DEPDC1, IGSF3, PCNT, PSPH, SYNC, TGIF2, UCHL3, WDR7, ZNF587B
